Paper: PMC11940683
Gene lists read by software from the paper's tables and supplementary files (Rummagene). Names were converted to human gene symbols, whatever the organism studied; row order is not kept.

Column: pone.0320160.s002.xlsx-Sheet_1-ID
Genes (18): RPS27, RPS17, RPS19, RPS29, RPS24, RPS20, RPS26, RPS23, RPS16, FAU, RPS21, RPS13, RPS5, RPS15, PSMD1, RPS18, RPS28, RPS25
